Paper: PMC2777382
Source: Rummagene, which extracts columns of genes from supplementary tables. Genes are given as human symbols even where the study used another organism, and not in the table's order.

Column: pgen.1000751.s007.xls-Sheet1-Gene_Symbol
Caption: (<1.2-fold change, p>0.2, two-tail unpaired student t-test; Figure 5A and 5B, Table 1, and **Table S2**)  Note: the expression level of each X-linked gene normalized to the median value of autosomal gene expression from each array was used to calculate fold changes between triploid and diploid cultures. Genes with similar expression (<1.2 fold change, p>0.2) in XaXiXi versus XaXi or in XYY versus XY are listed. Pink symbols indicate genes with similar expression in XaXiXi versus XaXi but not in in XYY versus XY. Green symbols indicate genes with similar expression in XYY versus XY but not in XaXiXi versus XaXi. Black symbols indicate genes with similar expression in both comparisons. In each group, genes were sorted according to their chromosomal location from Affymetrix MM8 annotation. p: X short arm. q: X long arm. XAR: X added region. XCR: X conserved region.(0.13 MB XLS)  Click here for additional data file
Genes (149): ABCB7, ALG13, AMMECR1, APLN, ARMCX5, ARSD, ASMTL, ATG4A, BCLAF3, BCOR, BCORL1, BEX3, BRWD3, CCNQ, CD99, CDK16, CDKL5, CETN2, CHST7, CLCN5, CLIC2, COX7B, DDX3X, DHRSX, DOCK11, EIF2S3, ELF4, ELK1, EMD, ENOX2, F8, FAM199X, FAM50A, FGD1, FHL1, FRMPD3, FTSJ1, FUNDC2, GDI1, GEMIN8, GPKOW, GPRASP2, GPRASP3, GRIPAP1, GTPBP6, HCCS, HDAC6, HTATSF1, HUWE1, IDH3G, IGBP1, IKBKG, IL13RA1, INTS6L, IQSEC2, IRAK1, IRS4, KDM6A, KLHL15, KRABD4, LAMP2, LRCH2, MAGED1, MAOA, MCTS1, MECP2, MID2, MMGT1, MORC4, MOSPD2, NAA10, NDUFB11, NKAP, NSDHL, NUDT10, NUDT11, NXT2, OCRL, OFD1, OGT, OTUD5, P2RY4, PDZD11, PGRMC1, PHF6, PHF8, PHKA2, PIR, PJA1, PLXNA3, PORCN, PPP1R3F, PRAF2, PRKX, PUDP, RAP2C, RBM10, RBMX, RP2, RPGR, RPL10, RPL39, RPS4X, RTL8C, SAT1, SATL1, SCML1, SH3BGRL, SLC10A3, SLC16A2, SLC25A5, SLC35A2, SLC9A6, SNX12, SRPX, STS, SYTL4, TAF1, TBC1D25, TCEAL4, TCEAL8, TFE3, THOC2, TIMM8A, TIMP1, TRAPPC2, TRMT2B, TSC22D3, TSPAN6, TSPYL2, TXLNG, UBA1, UBE2A, UBE2NL, UBL4A, UBQLN2, UPRT, VCF2, WAS, WDR44, WWC3, XIAP, ZBED1, ZDHHC9, ZFX, ZNF185, ZNF275, ZNF449, ZRSR2
